Gene lists read by software from the paper's tables and supplementary files (Rummagene). Names were converted to human gene symbols, whatever the organism studied; row order is not kept.

Genes (59): ABCG2, ANKAR, ARRDC3, ASNSD1, ATP6V0E1, BNIP1, BPNT2, CCND2, CHCHD7, COPB1, CRACR2A, CYP2R1, DCAF16, DUSP1, ERGIC1, FAM184B, FGF23, FGF6, HIBCH, HMGA2, IBSP, INSC, LAP3, LCORL, LEMD3, LYN, MED1, MED28, MEPE, MSRB3, MSTN, NEURL1B, NKX2-5, ORMDL1, OSGEPL1, PARP11, PDE3B, PENK, PKD2, PLAG1, PMS1, PRMT8, PSMA1, RPL26L1, RPS20, RRAS2, SDR16C5, SH3PXD2B, SLC40A1, SPON1, SPP1, STC2, TGS1, TIGAR, TMEM68, TSPAN11, WDR75, WIF1, XKR4
Column: 12864_2014_6256_MOESM13_ESM.xlsx-Sheet2-Gene_symbol
Caption: along with the genes within Brangus-specific pleiotropic QTL (in total 83 genes, Additional file **13**)  Additional file 13: List of the genes within the pleiotropic QTL used for gene ontology analysis. (XLSX 51 KB)

Paper: PMC4102727
